Source: Rummagene, which extracts columns of genes from supplementary tables. Genes are given as human symbols even where the study used another organism, and not in the table's order.

Genes (13): PSMD1 RPS24 RPS23 RPS18 RPS21 RPS19 RPS17 RPS5 RPS15 RPS20 RPS25 RPS16 RPS13
Column: 13059_2025_3892_MOESM1_ESM.xlsx-Description_of_Suppl_Tables-Table_No

Genes (76): VWF C7 TF ECM1 PPBP C4BPA SERPINC1 LYVE1 CD14 ORM2 A2M GC FBLN1 IGF2 APOF IGFALS F10 LBP SELL CP APOL1 VTN SERPINA1 AHSG F2 FCN3 HRG APOB C3 APCS C5 F9 C4BPB AFM SERPINA6 SERPIND1 PON1 CFH AMBP PGLYRP2 PZP APOA1 ORM1 CPN2 APOC4 F12 AGT CD5L APOE ITIH1 C8A SERPINA4 SERPINF1 AZGP1 C1QC C8G FN1 CDC5L PLG APOA4 CPN1 ADARB1 C9 APOH LUM FGA HPX LGALS3BP ATRN F13B SERPINA7 KNG1 GSN A1BG CFHR5 LRG1
Column: 13059_2025_3892_MOESM1_ESM.xlsx-Table_S3-Unnamed_10

Genes (89): MGAT3 IFI27L2 HPR LBP FNDC11 SLC34A1 AHRR PDK4 LMNA HRG DNAH9 SND1 PSORS1C1 ORM1 RIPOR2 TRDMT1 SERPINA5 DIP2C SLC7A11 CFHR5 NLRC5 CELSR2 TMEM97 SEMA6B ELOVL2 ATRN GC AIM2 TMEM121 AKNA MRPS5 F5 IKBKE DNMBP MKX TXNIP SERPINA6 BCL3 LRG1 BPI PLIN5 SHANK1 PGLYRP2 PRKD1 FBXW5 C4BPA COL27A1 ZSCAN22 STING1 LINS1 PKD1L3 FUBP3 SH3BP4 ORM2 RPRD2 LOC728743 HLA-DRB5 TRAF2 SEBOX SMYD4 ZFPM1 SERPINA4 DHCR24 ANKFN1 F12 C7 RUNX3 ABO CPN1 DTX1 RNF149 RPIA DRD5 KIF12 PON1 BTN1A1 CD164L2 JAK3 TF HLA-DRB1 VPS25 ABCC2 SERPINF1 AHSG CEP112 PLBD1 ARID5B LCN12 IFI44L
Column: 13059_2025_3892_MOESM1_ESM.xlsx-Table_S4-Unnamed_3

Genes (75): APOH ORM1 KNG1 F2 GSN APCS SERPINC1 LYVE1 PZP LRG1 C1QC ECM1 HPX FN1 AZGP1 ORM2 C8G CDC5L CFHR5 SERPINA1 C4BPB CPN1 APOL1 F10 SERPINA6 C9 LBP VTN TF AFM PON1 C4BPA CFH C7 SERPINF1 SELL AMBP IGF2 APOA1 ADARB1 SERPINA4 FGA CD5L APOC4 CPN2 HRG SERPINA7 PPBP LUM ITIH1 VWF F9 A1BG A2M F13B SERPIND1 C5 APOF CP CD14 APOB C8A ATRN APOE F12 AGT FCN3 PGLYRP2 AHSG IGFALS FBLN1 APOA4 GC C3 PLG
Column: 13059_2025_3892_MOESM1_ESM.xlsx-Table_S4-Unnamed_5

Genes (20): TMEM97 ZSCAN22 AIM2 RPRD2 CPN2 KNG1 TXNIP SEBOX PGLYRP2 HRG F5 PHOSPHO1 ECM1 LBP C4BPA SLC7A11 COG2 PKD1L3 SERPINA1 HPR
Column: 13059_2025_3892_MOESM1_ESM.xlsx-Table_S7-Unnamed_3

Genes (14): CPN2 ECM1 C9 C4BPA LBP PGLYRP2 A1BG APOL1 HRG C5 AZGP1 SELL AGT KNG1
Column: 13059_2025_3892_MOESM1_ESM.xlsx-Table_S7-Unnamed_14

Genes (218): ZNF331 REEP3 WWP2 ASPM IL1RN AHSG DHCR24 C8A CYP21A2 DNMBP KCNT2 SREBF2 DBX2 SERPINA1 LBP MRPS5 PXDNL ASIC2 CRB1 SERPINA6 DNTT LMNA TTI1 VTN AKNA PMFBP1 HCLS1 ARID5B PHOSPHO1 FETUB PPP1R9A VMP1 MED24 ORM2 ATRN PSORS1C1 BCKDHB DENND1B HLA-DRB5 AGT HAGH SOCS3 GATA3 IFI44L NIBAN3 HLA-DRB1 SEMA6B VPS25 BCL3 SLC45A4 BTN1A1 AHRR JDP2 ANKFN1 HRG FCGR3A FN1 SND1 APOH JAZF1 CREB3L1 PRKD1 RECQL5 PLBD1 MGAT3 COL25A1 LINS1 LOC728743 TAX1BP1 RIPOR2 FCGR2A AIM2 LDLR CIMAP1D RCL1 GRK6 ACSF3 TIPE1 F5 RPIA SERPINA5 IFI27L2 FKBP5 CD164L2 CHST13 SARM1 HPR SMYD4 POFUT2 PRR4 C4BPA LCN12 DRD5 APOE DTX1 ORM1 CCNY GSDMA TMEM121 LIG4 EPG5 SLC7A11 MRPS34 CARMIL1 ECM1 CYP4F22 RET SLC34A1 CPN2 APOC4 LRG1 KIF12 SERPINA4 KNG1 TXNDC5 PARP9 CEP112 RUNX1 BPI DDX27 TRERF1 PLIN5 MSMO1 ZBTB38 WDR81 SERPINF1 SEBOX DNAH9 ABCG1 ZBTB16 ASB4 TLK1 IRF7 CADPS2 PDK4 DNAAF9 PLIN4 C7 DIP2C CMIP SIGLEC1 SNX19 COL27A1 TMCO6 ELOVL2 FHAD1 ZFPM1 PON1 EGFL7 RARA HP STING1 IGFBP3 ZNF813 CFHR5 AHCYL2 SERPINA2 MKX GCNT2 MCF2L TXNIP PKD1L3 BAHCC1 TET2 PON2 TESK2 MSR1 TF PHF21B TRDMT1 F12 IKBKE GC SERPING1 SH3BP4 FUBP3 OTUB2 BAHD1 FNDC11 SELL KIR3DL3 F13A1 ADAR C5 FBXW5 CPT1A ST3GAL4 PGLYRP2 PHF20L1 ZSCAN22 EIF4G1 ABO KANK1 CELSR2 WHRN MXD3 CD38 TRAF2 CPN1 PTPN1 RNF149 RUNX3 GLRB LMAN2 SQLE APOC1 TMEM97 VPREB1 SHANK1 COG2 NLRC5 RPRD2 JAK3 ABCC2 NPFFR2 ZNF514 NCOA7 UBR5
Column: 13059_2025_3892_MOESM1_ESM.xlsx-Table_S8-Unnamed_1

Genes (86): FCN3 HPX C1QC SERPINC1 F9 HRG ITIH1 PPBP APOE C5 APOC4 APOL1 LBP LRG1 PLG GSN SERPIND1 SERPINA1 HBB ADIPOQ CFH AGT SERPINF1 F12 KNG1 ATRN VWF C8G CPN2 F10 CFHR5 APOA1 BTD LYVE1 SELL AFM C8A C9 HBD LUM CD5L ECM1 APOB PON1 AZGP1 CP ADARB1 SERPINA7 APOF C4BPA LCAT LGALS3BP APCS SERPINA4 APOA4 A2M F2 GPLD1 AHSG FN1 APOH APOM C6 CD14 GC SERPINA6 C3 PZP PGLYRP2 IGF2 ORM2 FBLN1 THBS1 C4BPB HABP2 FGA A1BG TF F13B C7 IGFALS VTN CDC5L CPN1 AMBP ORM1
Column: 13059_2025_3892_MOESM1_ESM.xlsx-Table_S18-Unnamed_2

Paper: PMC12683789
